Paper: PMC9167543
Gene lists read by software from the paper's tables and supplementary files (Rummagene). Names were converted to human gene symbols, whatever the organism studied; row order is not kept.

Column: 40364_2022_Article_382.nxml--Target
Caption: are important molecular factors involved in tumor metastasis by regulation of EMT-activating signaling pathways [**2**]  All of the microRNAs associated with tumor cell migration and invasion in thyroid cancerAKT3AKT2PDPK1PIK3CDPIK3CAPPM1EHNRNPA1GALNT7IRS2ARFGEF1MIFPTENTRIM14TRIM44b-cateninLRP6WNT5aWNT1FOXN3SCAIAEG1YAP1CRABP2TGFβSMAD4PARD3SOCS1SOCS4CXCR4CXCL12CXCR4 and SDF-1CXCL16BDNFMETERBB2VEGFAJAK1ROCK1SPHK1SPHK2CARMA1MAPK1PAK1RAC1HMGA2HMGB1SIRT1ZEB1 and ZEB2ZEB1ZEB2E2F7YY1SOX11SOX4EZH2FOXE1MRTFALMO4RAP1BSLC7A5 and ADAM9LOXTAGLN2GPX4XIAPBCL-2TP73PSMD10SMURF1SH3RF3
Genes (62): SPHK1, ARFGEF1, HMGB1, BDNF, CXCL12, XIAP, FOXN3, MTDH, SOX4, TP73, SCAI, MIF, WNT1, CRABP2, PDPK1, EZH2, CXCL16, E2F7, SOCS4, JAK1, MET, HNRNPA1, FOXE1, SOCS1, SMURF1, PARD3, RAP1B, LOX, PPM1E, GPX4, PIK3CD, TRIM44, IRS2, YY1, MAPK1, PSMD10, MRTFA, LMO4, PAK1, GALNT7, PTEN, TRIM14, SPHK2, SMAD4, ROCK1, TAGLN2, RAC1, LRP6, SOX11, AKT3, AKT2, ZEB2, CXCR4, HMGA2, ERBB2, YAP1, VEGFA, SIRT1, PIK3CA, SH3RF3, ZEB1, CARD11
